Paper: PMC4222245
Source: Rummagene, which extracts columns of genes from supplementary tables. Genes are given as human symbols even where the study used another organism, and not in the table's order.

Column: v1.xml-Table_1-Locus
Genes (9): HLA-A HLA-DQA1 HLA-DQB1 HLA-DRB1 HORMAD2 MPDU1 MTMR3 PSMB8 TNFSF13

Column: v1.xml-Table_4-Gene
Genes (17): ACTN4 APOL1 CD2AP COQ2 COQ6 INF2 ITGB4 LAMB2 LMX1B MYH9 MYO1E NPHS1 NPHS2 PLCE1 PTPRO TRPC6 WT1
